Paper: PMC13746264
Source: Rummagene, which extracts columns of genes from supplementary tables. Genes are given as human symbols even where the study used another organism, and not in the table's order.

Column: v1.xml-TABLE_3-Gene; MGG3-14-e70345-s005.xlsx-Supplementary_Table_S4-Supplementary_Table_S4_Full_driver-gene_analysis_of_associations_with_APOBEC-associated_mutagenesis_in_esophageal_squamous_cell_carcinoma
Genes (11): PIK3CA, CUL3, CDKN2A, FAT1, AJUBA, TP53, KMT2D, ZNF750, KEAP1, NFE2L2, NOTCH1
